Paper: PMC3649388
Source: Rummagene, which extracts columns of genes from supplementary tables. Genes are given as human symbols even where the study used another organism, and not in the table's order.

Column: sensors-13-01402.nxml--Unnamed_0
Caption: If we simultaneously take location features and motion features into account, as shown in **Table 8**  Confusion matrix for LoMoCo model (Unit: %)C1C2C3C4C5C6
Genes (5): C2, C3, C4A, C5, C6
